Paper: PMC12079623
Source: Rummagene, which extracts columns of genes from supplementary tables. Genes are given as human symbols even where the study used another organism, and not in the table's order.

Column: IJC-157-305.nxml-TABLE_2-Gene
Genes (24): CLEC5A, CTNND2, DDAH2, E2F6, FUT9, GALR1, GSX1, HLX, KCNIP4, KLHL33, LHX8, MX2, NRXN2, NTM, POU2F2, RALYL, RBKS, RGS7, RYR2, SH3BP4, TCEA2, TSC2, ZNF106, ZNF582

Column: IJC-157-305-s001.pdf-0-GENE
Genes (14): CA10, CDH26, CELF2, CTNND2, FUT9, GPC6, MSC, NTM, PAX1, PHYHIP, PLCXD3, SLITRK5, VSTM2B, ZNF773

Column: IJC-157-305-s001.pdf-1-FLT4
Genes (17): CACNA1A, ELAVL4, FMN2, GDF10, GPR6, HTR1E, KCNIP4, LHX8, NALF1, NT5E, PAX1, POU2F2, RALYL, SORCS3, ST8SIA4, TTC7B, ZNF280B

Column: IJC-157-305-s001.pdf-2-JAM3
Genes (14): ANO4, ANP32B, ARHGAP15, ATP10A, DDAH2, E2F6, FGF12, GRM1, HLX, HTR1E, LTBP2, RYR2, SMS, ZNF701

Column: IJC-157-305-s001.pdf-3-ADAMTS16
Genes (15): CTNND2, DRD5, GALNT17, GALR1, IER5, KCNN2, LHX8, MAPK10, NELL1, NTM, PLCXD3, SOX1, UNC5D, ZNF773, ZSCAN18

Column: IJC-157-305-s001.pdf-4-Unnamed_0
Genes (16): BCAT1, CALCOCO2, CELF2, CTBP1, DCTN1, DPP10, FGF12, GSX1, HTR1A, KCNIP4, MSC, PCDHGA4, TCERG1L, UNC5D, VSTM2B, ZSCAN1

Column: IJC-157-305-s001.pdf-5-Unnamed_0
Genes (14): ADAMTSL1, ATP10A, CLVS2, DENND1A, LEMD2, MTHFD1L, NTM, PDE4D, SH3BP4, SST, UBTD2, VSTM2B, ZNF106, ZNF808

Column: IJC-157-305-s001.pdf-6-RALYL
Genes (18): AVPR1A, BARHL2, BHLHE23, CA10, CACNA1A, CIT, DPP6, GSX1, HLX, KCNN2, LHX8, NALF1, PTGDR, PTPRR, RYR2, TBXT, TRIM15, ZSCAN18

Column: IJC-157-305-s001.pdf-7-FGF12
Genes (18): ADCY8, DDAH2, FGF12, GABRB2, HERC2, IFI16, IL31RA, KCNN2, KLHL33, MRGPRE, NTM, PLD5, RBKS, WIPF1, ZIC4, ZNF536, ZNF583, ZNF773

Column: IJC-157-305-s001.pdf-8-IL10RA
Genes (21): ADAMTSL1, ASCL1, CACNG8, CLVS2, CNTNAP5, DOCK7, FAM135B, MDGA2, MTCL3, NELL1, OTP, PAX1, PCDH8, RGS7, SORCS3, ST3GAL3, TIPE3, TMEM132C, VAV3, ZNF135, ZNF831

Column: IJC-157-305-s001.pdf-9-ZNF702P
Genes (16): ACTA1, CA10, CAMTA1, DBX1, DDAH2, ICAM1, JAG1, PCDHGA4, PLCXD3, PRKN, RELN, ROBO2, RSPO4, STAT5A, ZEB2, ZNF582

Column: IJC-157-305-s001.pdf-10-T
Genes (18): ADCY8, ADCYAP1, ATP10A, CBARP, CHST12, CLEC14A, GABRB2, GABRB3, GALNT17, KCNK12, KCNN2, SORCS1, TCEA2, TMEM132C, TSC2, WT1, ZNF135, ZSCAN18

Column: IJC-157-305-s001.pdf-11-ATP2B2
Genes (20): BCHE, CDH12, CDH8, CLVS2, CSNK2A2, DPP6, FOXF2, GRM3, GSX1, ITIH5, NALF1, NEUROD1, NEUROD4, PNPLA6, PRKCZ, RCAN1, SYT1, ZNF135, ZNF492, ZNF606

Column: IJC-157-305-s001.pdf-12-MGC16121_MIR503
Genes (18): ANK2, BMP7, CLEC5A, DPP6, GPM6A, GRIA2, KCNA3, KCNA4, MYO18B, NRXN2, PLPP4, SHANK2, SOX14, TEKTL1, THBS2, TRPA1, ZIC4, ZIK1

Column: IJC-157-305-s001.pdf-13-LOC388692
Genes (17): AKNA, ASCL1, BHLHE23, CA10, GOLM1, GPM6A, JAG2, KCNN2, LRMDA, MEIS2, MX2, PALLD, RALYL, RPL38, WT1, ZNF491, ZNF814

Column: IJC-157-305-s001.pdf-14-BISPR_BST2_MVB1
Genes (13): ANKRD33B, BMP7, EPB41L3, FUT9, HLX, ITGA1, KCNMB2, OPCML, PDE9A, SORCS3, THOC5, WDR25, ZSCAN18

Column: IJC-157-305-s001.pdf-17-Gene
Genes (14): ASTN1, ATP10A, CA10, DLX1, EPB41L3, FMN2, HAS1, ITGA4, POU4F3, RXFP3, SOX17, TAFA4, ZNF582, ZNF671

Column: IJC-157-305-s001.pdf-18-RALYL
Genes (11): ASCL1, CADM1, CLVS2, KCNIP4, LHX8, MAL, MDGA2, NTM, SOX1, SOX11, USP29
